Paper: PMC4515597
Gene lists read by software from the paper's tables and supplementary files (Rummagene). Names were converted to human gene symbols, whatever the organism studied; row order is not kept.

Column: fimmu-06-00384.nxml--Gene
Caption: become inflamed, and as a consequence, systemic cardiovascular, pulmonary, and skeletal complications frequently appear (**1**)  Most relevant genes with single-nucleotide polymorphisms associated with susceptibility to rheumatoid arthritis and their functional roleHLA-DRB1PTPN22STAT4TRAF1PAD14IRF5FcGR2aIL2RACD40CD28CCL21CCR6
Genes (10): CD40, IL2RA, IRF5, TRAF1, PTPN22, CD28, CCR6, HLA-DRB1, STAT4, CCL21
